Gene lists read by software from the paper's tables and supplementary files (Rummagene). Names were converted to human gene symbols, whatever the organism studied; row order is not kept.

Genes (28): SLC16A8, MAML2, POLR3B, RFX4, RAVER2, EGFR, D2HGDH, AKAP6, RHBDF1, GMEB2, LRIG1, FAM20C, HEATR3, RAB27A, MDM4, ZBTB16, VTI1A, AKT3, ARRDC3, STN1, RTEL1, TP53, TERT, PHLDB1, STK38L, C2orf80, LMF1, ETFA
Column: noac279_suppl_supplementary_tables.xlsx-S4-Unnamed_3
Caption: within a year of diagnosis. A list of participating hospitals can be found in **Supplementary Table S1**  Click here for additional data file

Paper: PMC10326491
